Paper: PMC5089548
Gene lists read by software from the paper's tables and supplementary files (Rummagene). Names were converted to human gene symbols, whatever the organism studied; row order is not kept.

Column: pone.0165181.s005.xlsx-Tabelle1-Unnamed_1; pone.0165181.s005.xlsx-Tabelle1-Unnamed_6
Caption: mean and median expression as well as M-values for both algorithms are summarized in **S3 Table**  Summarizes gene names, calculated stability values by NormFinder or geNorm algorithm, mean and median mRNA counts per gene.Grey stained rows indicate genes that show mean and/or median expression of >500 mRNA counts. Median for all genes is 99 counts and mean for all genes is 1,132 counts.(XLSX)  Click here for additional data file
Genes (88): SDCBP EGFR ATIC FLT4 HPRT1 MLH1 MYB RBP1 FOLR1 CRHR2 CDK6 GART DHFR SOD1 ACTB XRCC1 ERCC1 MDM2 SYP GGT1 CDK2 MAN2B1 PTEN CDKN1B NCAM1 MMP3 SLC19A1 FGFR1 BAX CDKN1A TEAD2 RICTOR PAX5 GABBR2 CHGA NTS CDKN2A VEGFD MTOR GAPDH AKT1 FAS NKX2-1 PNN SOX4 STK11 TKTL1 RHOA ALK FPGS CASP10 CAT KDR TP53 UCHL1 CCND1 CYP1A1 MSH6 FN1 ASCL1 SOX2 CASP8 MYBBP1A SEMA3B HIF1A MST1R TYMS CCNE1 GAB1 MET TWSG1 IGF2 RTN1 PCDHB9 SOX11 GRB2 BCL2 MIB1 POU5F1 LDHA MAN2A1 RPTOR CDK4 CDK1 LDHB MSH2 MAN2C1 LDHC

Column: pone.0165181.s003.xls-Tabelle1-Supplementary_table_1
Caption: elsewhere [7, 14–16]. The CodeSet was designed and synthesized at NanoString Technologies, Seattle, USA (**S1 Table**)  The gene name, gene ID and properties of the custom CodeSet that was used for the nCounter analysis.(XLS)  Click here for additional data file
Genes (88): CCNE1 PAX6 RPTOR CASP8 ERCC1 TKTL1 ACTB BCL2 EGFR CRHR2 SOX4 POU5F1 PNN MYBBP1A GGT1 RICTOR CDKN1A MLH1 HIF1A FAS CHGA SOX2 MSH6 HPRT1 XRCC1 CYP1A1 PAX5 FOLR1 MMP3 ASCL1 SOX11 CDK2 LDHB MYB GAPDH SEMA3B RTN1 ALK FN1 MIB1 MET SDCBP MST1R GAB1 NKX2-1 GRB2 LDHA CDKN2A AKT1 MAN2C1 CAT MSH2 MTOR CDK4 PCDHB9 TYMS NCAM1 MAN2A1 STK11 GART CDKN1B KDR SYP FPGS VEGFD RBP1 CASP10 LDHC TP53 DHFR BAX GABBR2 PTEN CDK1 CCND1 FLT4 NTS SLC19A1 TWSG1 ATIC RHOA SOD1 TEAD2 MDM2 UCHL1 MAN2B1 CDK6 FGFR1
